Paper: PMC12639930
Gene lists read by software from the paper's tables and supplementary files (Rummagene). Names were converted to human gene symbols, whatever the organism studied; row order is not kept.

Column: 12987_2025_Article_728.nxml-Table_3-Gene
Genes (18): CDH1, ABCC1, VCAM1, VWF, ITGAL, KRT8, ABCG2, TJP1, OCLN, S1PR1, KDR, PECAM1, CDH5, ITGAM, KRT14, ETV2, GAPDH, ICAM1
